Source: Rummagene, which extracts columns of genes from supplementary tables. Genes are given as human symbols even where the study used another organism, and not in the table's order.

Genes (86): PIP5K1A CDH1 AMN LDLRAP1 CAV3 LYPLAL1 SPTBN1 ARF6 VAMP5 S100A10 APPL1 KRT18 WNK3 PPP2R5A LYPLA1 PPFIA1 MYL12A PDZK1 INPP5K SPTBN4 KIF5B ANXA13 RAB31 VAMP4 GOPC CIB1 PACS2 PALM RAB13 EPHA2 PRKCI RAMP3 AR RACK1 ANK2 GAS6 PACS1 ARHGEF16 ANXA2 ANK1 DLG1 PTCH1 CSK WNT4 PIK3R1 BCL2L1 PALS1 GOLPH3 BLZF1 NKD2 NRXN1 TESC CNST PDPK1 BBS2 MACF1 EHD3 PID1 VAMP7 ANK3 LAMA5 JUP BSG TMEM59 RHOG PACSIN1 MYADM PKP3 RAB10 GOLGA7 RAB34 GOLGA4 OPTN VAMP3 ARFRP1 BBS1 PKDCC TMED2 GPER1 CLIP3 RHOQ ACSL3 KIF13A RANGRF SORBS1 RAB26
Column: supp_gr.175919.114_Table_S25.xlsx-Table_S25-GO_0090002
Caption: Supplemental Material

Genes (86): PLCD1 CDX4 SPINT1 GATA2 GRB2 ARNT MAPK1 PLK4 HEY1 CASP8 RSPO3 PLAC1 IL10 ESX1 NSDHL ASCL2 EGLN1 GAB1 SETD2 E2F7 PLCD3 TFEB NFE2 FZD5 HIF1A SNAI1 EOMES ITGA4 RBPJ OVOL2 GJB5 CSF2 ERF MED1 HSF1 SOCS3 WNT7B CEBPB GCM1 STK4 SP3 TTPA LIF FGFR2 MAP2K1 BIRC6 AKT1 KRT19 JUNB HS6ST1 PKD2 PCDH12 HAND1 CEBPA NCOA3 MDFI NCOA1 HES1 NR2F2 BPTF ZFAT CDX2 WNT2 TRIM28 PRDM1 CITED2 FOXD3 PLG FBXW8 CCN1 PKD1 NCOA6 KRT8 SENP2 CITED1 SP1 EPAS1 NODAL EGFR HEY2 LEF1 SLC8A1 DNAJB6 PDGFB E2F8 VCAM1
Column: supp_gr.175919.114_Table_S25.xlsx-Table_S25-GO_0001892
Caption: Supplemental Material

Genes (86): INPP5K SPARC SLC6A3 CYP11A1 RAP1A GPD1 BSG TEK PDE4D SLC5A5 AKAP6 CYP17A1 DUSP1 EGR4 STAR PTPRN COL1A1 STAT1 EGR3 SFTPC RAPGEF2 SLC26A6 THBD FOS NOX4 DMTN FOSL2 PFKFB1 SDC1 CFTR CRHBP CDO1 IGFBP5 PDE3A PKLR APEX1 REN STC1 WT1 RELA VGF ITPR2 HCN2 RAP1B KCNQ1 CPS1 DUOX2 PPARGC1B AGXT JUNB AQP1 BCKDHB CNGA3 ALDH3A1 ADIPOQ OXT MMP19 FOSB FOSL1 PLAT CITED1 JUN KCNE1 BRAF NME1 AKAP7 RAPGEF3 RAPGEF1 PAX4 SLC26A3 DUOX1 PLA2G5 WNT10B NDUFS4 BIRC2 AQP9 ASS1 SLC8A3 PTK2B EGR2 HCN4 EGR1 SREBF1 CARM1 AQP8 HCN1
Column: supp_gr.175919.114_Table_S25.xlsx-Table_S25-GO_0051591
Caption: Supplemental Material

Genes (86): MYC EGR1 NIPBL LIF LAMB2 SMO PKD1 UMOD PDGFA HOXC11 BMP4 GLI3 WNT7B NPHS2 TSHZ3 SOX8 SIX2 ITGA8 PTCH1 CALB1 FOXD1 GREM1 TCF21 HOXA11 CITED1 TFAP2B GDF11 SHH CXCR2 IFNG ADIPOQ PAX8 ID3 HES1 HES5 PDGFB NF1 CTNNB1 OSR2 AGTR2 SPRY1 CTSH SMAD4 NKX3-1 WT1 RET PDGFRB FOXJ1 GDNF TFAP2A FGF8 ROBO2 SALL1 WNT4 IRX3 PAX2 EYA1 LHX1 SOX9 SLIT2 SIX4 PKD2 FGF10 CD34 BASP1 APH1A IRX2 PDGFRA HNF1B BCL2 GPC3 POU3F3 WNT9B GATA3 RDH10 HOXD11 ID2 OSR1 STAT1 IRX1 KIF26B FOXC2 BMP7 SIX1 AQP2 LGR4
Column: supp_gr.175919.114_Table_S25.xlsx-Table_S25-GO_0001656
Caption: Supplemental Material

Genes (86): CASQ2 BAX PRKCE CCL19 AP3D1 CALM3 CCR5 CXCL9 SLC30A2 PTK2B S100A7 CLIC2 HSP90B1 CASQ1 S100A9 DIAPH1 SNCA HTR2A ATP7B CAMK2D DRD2 DMD FKBP1A SLC30A7 CCR7 CXCL11 FGF2 HTR2B THY1 CHERP SRI CXCL10 CAPN3 LYN BDKRB1 ERO1A CACNA1C SLC30A3 DHRS7C HTR2C HRC RYR1 PLN CALR UBASH3B IL13 FKBP1B SLC30A8 SLC30A4 TGFB1 SLC8A1 F2 MS4A2 IBTK DRD1 EDNRA TPCN2 GSTO1 XCL1 MCOLN1 PRKACA PDE4D LACRT XCR1 DDIT3 CEMIP AKAP6 S100A8 GPER1 TRDN F2RL3 F2R PLCG2 P2RX7 BBC3 CCL21 ASPH RYR2 PKD2 CXCR3 LCK GSTM2 TRPC1 FTH1 PTPRC ITPR1
Column: supp_gr.175919.114_Table_S25.xlsx-Table_S25-GO_0051238
Caption: Supplemental Material

Genes (86): MAPRE1 RAB6C KATNB1 CAMSAP3 STMN1 CTNNB1 PKD1 PLK4 CDC42 CEP76 TPX2 ARL2 SLAIN2 KNSTRN MAP6D1 SPAG5 SKA2 SPAST EPHA3 RANBP1 FGF13 DST CYLD TRPV4 CCNB1 TERF1 RGS2 BORA PARP3 EML4 SKA1 TBCD CCNF CAPZB PLK2 ROCK2 FES TRIM37 HDAC6 CLASP2 STMN2 CIB1 GAS2L2 PKHD1 ECT2 RCC2 CAV3 SENP6 ATAT1 INPP5J NPM1 TRIM54 NUBP1 FKBP4 RACGAP1 NEK2 CHEK1 CKAP2 CDKN1B MAPT AURKA STMN3 SKA3 SBDS CLIP3 MID1IP1 ARHGEF2 SPICE1 CDK5R1 EFNA5 TMEM67 SNCA RNF4 CHORDC1 BRCA1 CLIP1 CPAP PSRC1 GAS2L1 XPO1 TPR CEP250 AURKB CLASP1 CDK5RAP2 STMN4
Column: supp_gr.175919.114_Table_S25.xlsx-Table_S25-GO_0070507
Caption: Supplemental Material

Genes (86): ATP12A SLC9A6 ATP1A4 AGTR1 CFTR CLCN3 KCNA5 ATP6V0E2 SLC4A3 SLC9A9 KCNJ2 NEDD4L SLC11A1 DRD2 CLIC4 ATP5F1B ATP6V0E1 UTS2R KCNH2 SLC9A7 CORIN RHCG SLC9A5 SLC26A3 AGTR2 SCNN1A ATP4A SLC9A1 SLC9A8 UTS2 AVPR1A KCNMA1 SLC26A4 RAB7A PPT1 CYP4F2 AVP CYP11B2 TACR1 SLC9A3 MC3R EDNRB SLC9A2 CHP1 ATP6V1B1 SCNN1B MAFG KCNJ10 NPPB AVPR2 CLN3 C7 KNG1 NPR1 PDK4 NOX1 OXT AGT TMEM165 SLC4A10 CA2 CLN6 SCN7A TAC1 CYP4F12 CYP4A11 ATP6V0A4 RAB20 ADORA2A ATP6V1H DRD3 TFAP2B AQP11 TTPA BCL2 RAB39A TMPRSS3 CLN5 FASLG SCNN1G EDN1 SLAMF8 RAB38 SLC26A6 UPK3A PDK2
Column: supp_gr.175919.114_Table_S25.xlsx-Table_S25-GO_0055067
Caption: Supplemental Material

Genes (86): HDAC2 SMAD7 MDM2 CLN6 TNFRSF1B CYFIP2 GPLD1 SOCS4 RHBDD1 ANGPTL8 EP300 MELTF CLEC3B PIAS1 FBXW11 SH3D19 IFNG TRIB1 PSMD10 WFS1 RNF180 AURKAIP1 RCHY1 OGA DAB2IP F12 RACK1 STUB1 TBC1D10A PRICKLE1 PSEN1 PACSIN3 USP5 BTRC SOCS5 DAB2 NKD2 SUMO2 OGT IFT88 PLK3 ADAM9 NRDC FGFR4 CASP8 IL1B PTEN DNAJB2 CSNK1D PLK2 DVL1 CNTN2 PLK1 APOE TRIM32 PERP TNF BBS7 C3 IFT52 PLGRKT C6 BAD AXIN1 TAF1 LRRK2 FADD IST1 SUMO1 CAPN3 HSPBP1 CLU ADRA2A UBE2V2 AKT1 NUB1 ASPH KCNE2 KLKB1 TRIB2 FBXO22 VCP OSBPL7 HPN FURIN GCLC
Column: supp_gr.175919.114_Table_S25.xlsx-Table_S25-GO_0010954
Caption: Supplemental Material

Genes (86): PANK2 TSSK2 KDM3A SPACA1 CABYR BBS2 SYCP3 SOX3 NPHP1 ZMYND15 FANCG TPGS1 DHH RHBDD1 NUP210L TSSK1B PCSK4 TNP1 NECTIN2 ZPBP2 PSME4 SIX5 YBX2 DDIAS NME5 TBPL1 JAM3 TMF1 PIWIL1 TRIP13 KNL1 TSSK6 ZPBP STRBP INSL6 HSPA2 H1-7 STK11 FNDC3A NEURL1 SLC26A6 ING2 REC8 DLD H2BC1 RNF17 PRKACA GOPC CAPZA3 ADAD1 SLC26A3 DMRTC2 CFTR SEPTIN4 CIB1 TXNDC8 ZFP42 DPY19L2 SRPK1 HMGB2 PLD6 SPINK2 CCNB1IP1 DDX25 MEI1 TDRD5 MKKS DMC1 PAFAH1B1 KIT RNF8 BBS4 GAPDHS HOOK1 UBE2B QKI CEP57 KLHL10 SPAG6 EHMT2 SPO11 CELF1 OCA2 PACRG MAST2 AFF4
Column: supp_gr.175919.114_Table_S25.xlsx-Table_S25-GO_0048515
Caption: Supplemental Material

Genes (86): CSF1 INPP4B CTNNB1 PIK3R1 TAL1 CARTPT GPR55 CREB1 IRF7 TNF TNFSF11 IL12B ACIN1 IL23A ESRRA RARA IFNG PTPN2 CTNNBIP1 STAT5A MITF RB1 FSTL3 LILRB1 NDFIP1 ZFPM1 TRAF6 LEF1 SFRP1 PPARGC1B TYROBP INHBA ZNF675 LYN C1QC SIGLEC15 TLR3 RUNX1 TESC LIF IL23R JUN GATA2 PRXL2A KMT2E INPP5D FSHB IL4 CASP8 DCSTAMP IL17A HCLS1 IL5 MYC LILRB4 PRDM16 CCR1 PF4 CALCA LRRC17 TMEM64 KLF10 NF1 RIPK1 OGT HOXA7 ZBTB46 NME1 THOC5 LTF TFE3 HAX1 ID2 ADIPOQ CAMK4 FADD FOS PRKCA IL20 GNAS INHA CA2 TOB2 TLR4 KITLG IKZF1
Column: supp_gr.175919.114_Table_S25.xlsx-Table_S25-GO_0002761
Caption: Supplemental Material

Genes (86): SGPL1 EIF2B4 STAT5B EIF2B5 PAM CTNNA1 OXTR FSHR KMT2B SLIT2 CMPK1 GDF9 ESR1 ESR2 PLEKHA1 INHBA BAX LHCGR FOXC1 NOS3 PGR SFRP4 BMPR1B EGFR TGFB3 BCL2L1 SPO11 AFP BMP15 UBE3A SIRT1 NHLH2 PDGFRA FZD4 FOXO3 DMRTA1 SFRP1 PCYT1B NCOA1 ICAM1 AXL NKX2-1 AGT AMH LFNG FOXL2 MMP19 ARRB2 EREG TAF4 LEP KDR NR5A1 TGFB2 STAT5A KISS1 NPY5R BCL2 TIMP4 FANCG INHBB MMP14 FSHB INHA KIT NRIP1 TYRO3 IMMP2L VEGFA MSTN SOD1 CASP2 MSH4 SLIT3 RUNX1 GNRH1 SOHLH1 ROBO2 CAT RETN ANXA1 ETS1 DMC1 ADAMTS1 VGF EIF2B2
Column: supp_gr.175919.114_Table_S25.xlsx-Table_S25-GO_0042698
Caption: Supplemental Material

Genes (86): ADORA2A CHIA CD14 IL4R NLRP1 DNM1L MIF CLEC5A VEGFC HYAL2 CSF1R INS ADRB1 TNFRSF4 AIM2 PPID F2RL1 CADM1 IL10 ADAM9 IL26 ANKRD1 IL33R PRKCZ IRF3 RBP4 TNFRSF14 NLRP10 TLR2 PTGER4 C5 IL33 NLRP12 RPH3AL TGFB3 RGCC PPIA GATA3 IFNG F2R P2RX7 PANX1 IL6 CD274 CRTAM BMP6 SYK ZNF384 PYDC1 NR1H2 CCL19 GOLPH3L CLEC4E NLRP3 SYTL4 WNT5A KCNN4 IL5 NOD2 CASP1 ALOX15B C1QTNF3 HTR2B GLMN CARD8 ADAM8 PYCARD EXPH5 TWIST1 SCAMP5 TNFSF15 TGFB1 TNF NLRP2 IL2 TNFSF4 IL1A IL13 GOLPH3 PLA2G1B SAA1 FGR CD34 TGFB2 EP300 AGTR2
Column: supp_gr.175919.114_Table_S25.xlsx-Table_S25-GO_0050714
Caption: Supplemental Material

Genes (86): HLA-DRB1 PANX1 C5 PRKCZ NLRP1 SYK APOA1 FOXP3 SCAMP5 LRRC32 F2RL1 HTR2B MIF TLR9 PYDC1 CD14 IFNG IL6 ALOX15B CADM1 PTGER4 TNFRSF4 NLRP12 TNF LGR4 IL10 CSF1R RGCC TLR1 IL4R FGR GLMN CCL19 NLRP10 HLA-DRB4 TLR4 NOD2 TLR2 TRIM27 TNFSF15 TNFRSF9 INS CASP1 HYAL2 CLEC4E IL1A NLRP3 SSC5D CD34 IL33R IFNA2 TLR10 P2RX7 SAA1 CLEC5A C5AR2 F2R AIM2 PYCARD GPAM WNT5A CCR7 TNFRSF14 LYN CARD8 SRGN CRTAM TWIST1 IRF3 NLRP2 CHIA GAS6 ATG5 IL26 CD274 CIDEA TLR8 LILRB1 TNFRSF21 GATA3 TNFSF4 APOA2 IL33 C1QTNF3 TLR6 BTN2A2
Column: supp_gr.175919.114_Table_S25.xlsx-Table_S25-GO_0050707
Caption: Supplemental Material

Genes (86): ATP6V1E2 ATP6V0E1 FTL TTC7A ATP6V1C2 NEO1 ATP6V0D2 ATP6V0E2 MCOLN1 FTHL17 IREB2 SOD2 TFR2 STEAP1 ATP6V1B2 FBXL5 TF BDH2 ATP6V1H ATP6V1G2 MON1A LTF SLC11A2 FECH ABCG2 HJV SFXN3 ATP6V0D1 FTH1 ABCB7 NUBP1 SLC11A1 ABCB6 LCN2 HAMP TMPRSS6 ALAS2 SLC25A28 SLC25A37 ATP6V0A2 EPB42 HEPH ATP6V1C1 FXN STEAP3 SFXN4 HPX SLC22A17 ATP6V1F ACO1 ATP6V0B HMOX1 SLC46A1 CP FLVCR1 HMOX2 HTT ATP6V1A MYC HIF1A SFXN1 STEAP2 ATP6V1E1 ATP6V0A4 ATP6V1G3 STEAP4 SLC40A1 SFXN2 NDFIP1 CYBRD1 ATP6V0C HYAL2 SRI ATP6V0A1 HFE ATP6V1G1 SCARA5 TCIRG1 SOD1 GDF2 TFRC BTBD9 ATP6V1B1 ATP6V1D MELTF SFXN5
Column: supp_gr.175919.114_Table_S25.xlsx-Table_S25-GO_0055072
Caption: Supplemental Material

Genes (86): SLIT2 CXCL13 CCL21 CALR RARRES2 S100A7 IL6R EDN3 VEGFB PDGFB XCL1 IL16 S100A14 SCG2 SERPINE1 MET VEGFA ITGA2 NTF3 CCR1 TIRAP ARTN PRKD2 AZU1 MEGF8 LBP NCKAP1L HSPB1 THBS4 PLA2G7 ADAM17 FGF10 PTPRJ CXCL10 EDN1 ADAM10 CMKLR1 SMAD3 CCL2 F3 CXCR2 NTRK3 CREB3 THBS1 CXCL11 EDNRA C5 CCR7 AIF1 ZNF580 CCL7 CXCR3 AGER CXCL8 IL6 C1QBP S1PR1 CCL4 KDR IL23A PDGFRB PRKD1 CXCL12 CCR4 GAS6 EDN2 CDH13 VEGFD PPM1F F7 CCL5 DSCAM SEMA5A WNT5A TGFB1 LPAR1 PRKCA VEGFC PTK2B C3AR1 F2RL1 NRP1 CD74 TNFSF14 CAMK1D CCL19
Column: supp_gr.175919.114_Table_S25.xlsx-Table_S25-GO_0050921
Caption: Supplemental Material

Genes (86): KMO TH ATIC GOT2 ME2 SUCLG1 ME1 KYNU ADHFE1 L2HGDH GCLM SDHB MTRR SLC46A1 SUCLA2 GRHPR CD34 IDH2 CMPK1 FTCD SHMT1 DDO SLC19A1 ACOT8 SUCLG2 SLC1A3 GOT1 MDH2 FOLR1 ASPA HOGA1 HTT ATCAY HAAO CYP11A1 OGDH UROC1 GAD2 ADSS1 ALDH18A1 PRODH PCK2 ADSS2 FPGS GLS SLC25A32 MDH1B KYAT3 SDHA ACOT4 AMDHD1 PRODH2 GGT1 GPT2 ALDH1L1 ALDH4A1 ME3 MTHFR ACSF3 LIPF ALDH1L2 MDH1 NR1H4 MTHFD1 QPRT ALDH5A1 PCK1 NAGS GLUL AADAT GCLC ACMSD GAD1 PC IDH3B TAT CYP17A1 STAT5A STAR FH IDH1 STAT5B GLUD2 HAL GLUD1 GHR
Column: supp_gr.175919.114_Table_S25.xlsx-Table_S25-GO_0043648
Caption: Supplemental Material

Genes (86): PSMC5 PSMC6 PSMD12 PSMA2 PSMA5 UBE2E1 PSMD1 CDC20 PSMA1 FZR1 ANAPC10 ANAPC4 PSMA3 CDC26 PSME3 PSMF1 PSMB3 CCNB1 PTEN PSMD11 PSMB6 ANAPC7 UBC PSME1 PSMD7 UBA52 FBXO5 ANAPC11 UBE2D1 XRCC4 PSMD4 TRIB3 CDK1 CDC27 PSMA4 PSMD8 PSMC4 TOPORS PIN1 SKP1 RPS27A GCLM ARRDC4 ANAPC5 PSMB8 ANAPC2 PSME4 AXIN1 PSMA8 UBE2N PSMA6 PSMD14 PSMC1 PSMB10 UBE2S PSMB9 PLK1 PSMD13 PSMD3 CDC16 MAGEC2 CDC14B MID1IP1 CDC23 PSME2 CUL1 PSMC3 PSMB7 PSMB1 UBE2C PSMD2 BTRC PSMD9 PSMB5 PSMD10 ANAPC1 ARRDC3 PSMD5 PSMC2 UBB PSMD6 PSMB2 NHEJ1 PSMB4 PSMA7 BMI1
Column: supp_gr.175919.114_Table_S25.xlsx-Table_S25-GO_0051351
Caption: Supplemental Material

Genes (86): RAPGEF2 IL2RA TRAF3IP2 PIP CCL5 FAS BCL6 BMP4 NOC2L AXL SIRT1 IL2 ZC3H8 IFNG CXCR2 CASP8 BCL2L11 MEF2C TNFRSF21 ADAM17 JAK3 IL6 LYN CTSL PDCD7 CXCL12 PTEN STAT5A BLM NFKBID CCR7 WNT5A AKT1 GLI3 SLC46A2 BCL10 RIPK3 TSC22D3 RIPK1 GAS6 RORC SIVA1 GPAM IRF3 VHL NOD2 P2RX7 PRKCQ AURKB HCLS1 BIRC7 IDO1 CD3G LILRB1 BBC3 SELENOS TP53 IL10 IRS2 MIF NR4A3 CD27 ANXA1 CDKN2A DNAJA3 PTCRA SIGLEC1 FADD CD74 IRF7 FASLG TGFB2 HIF1A BAX FCER1G ADAM8 DFFA KITLG PRELID1 RAG1 CCL19 BTK CCL21 CLC FNIP1 ADA
Column: supp_gr.175919.114_Table_S25.xlsx-Table_S25-GO_0071887
Caption: Supplemental Material

Genes (85): CCNB1 PDGFB HEXIM1 CCNL1 CKS2 CCNA1 FGF10 CCND3 CDKN2C CDK5RAP1 ANAPC2 APC CDK7 CCNE2 NR2F2 CDKN2A CCNC PTEN SPDYA EGFR ADAM17 HERC5 TFAP4 HHEX CDKN3 PKD1 CCND1 GADD45A CCNE1 KAT2B PKD2 CKS1B CDKN1B PROX1 PSRC1 GTPBP4 CCNY BLM AKT1 CCNO CCNT1 CCNA2 MEN1 CDC37 MYOCD PKMYT1 CCNG1 CCND2 CCNP CCNQ CDK5RAP3 RGCC CDK5R1 PLK1 CCNL2 CCNH CDKN2B TNFAIP3 GTF2H1 CCNB2 CDC25A PIM1 MAPRE3 CDC6 CCNYL1 LATS1 CCNT2 CCNB3 CASP3 HSPA2 CDKN1C CDKN2D SFN CNPPD1 CDC25C DIRAS3 PSMD10 HEXIM2 LATS2 CDKN1A MNAT1 SERTAD1 CCNK CDK5R2 BCCIP
Column: supp_gr.175919.114_Table_S25.xlsx-Table_S25-GO_0000079
Caption: Supplemental Material

Genes (85): CYP1A1 PLA2G10 CYP2J2 CYP4F2 PTGS1 GGT5 SPHK1 PTGES ALOX15B RNPEPL1 ALOXE3 GGT7 GGTLC2 PTGR2 LTA4H DAGLB PTGES3 AVPR1A SIRT1 MGST2 TLR2 ALOX12B PDPN ALOX5AP CYP4F12 DPEP1 AKR1C3 CD74 SSTR4 EPHX2 CYP4F8 GGTA1 PTGS2 PLA2G4F PTGDS CYP1B1 CBR1 AKR1C2 MIF GGTLC1 HPGDS MGLL SYK ABCC1 MAPKAPK2 CYP2C19 PLA2G5 AVP ALOX15 CYP2C9 TNFRSF1A AOPEP PTGR1 GPX1 RNPEP GGT1 PLA2G4C CYP4F3 ACOX1 ALOX12 PTGES2 FADS1 PTGIS CYP4A11 GPX4 MAPK9 EDN2 ANXA1 PNPLA8 DAGLA CYP1A2 FCER1A GGT6 EDN1 CYP2U1 TBXAS1 ALOX5 HPGD LTC4S PRXL2B PLA2G4A DPEP2 CYP2C8 PRG3 PLA2G1B
Column: supp_gr.175919.114_Table_S25.xlsx-Table_S25-GO_0006690; supp_gr.175919.114_Table_S25.xlsx-Table_S25-GO_1901568
Caption: Supplemental Material

Genes (86): PDGFRA ZFPM2 LHCGR FSHB WNT4 ADCYAP1 INHBB SFRP1 UBC ARID5B WT1 STAT5A KMT2B SOHLH1 EIF2B2 TAF4 SGPL1 AFP KIT SLIT2 PITX2 INHBA EREG MMP14 MSH4 SPO11 ESR1 NUPR1 SOD1 CASP2 CTNNA1 EIF2B5 BCL2L1 LHX8 RUNX1 RETN FANCG LHX9 COL9A3 BRCA2 MMP19 ADAMTS1 NR5A1 TOX2 EIF2B4 AGT DMRTA1 FZD4 IDH1 ESR2 LEP AMH INHA FOXO3 ICAM1 PCYT1B KDR PGR ZFP42 LFNG NRIP1 ROBO2 GNRH1 STAT5B VGF BAX BMPR1B FOXC1 SIRT1 IMMP2L FSHR BCL2 DMC1 NOS3 SLIT3 GDF9 VEGFA FST ARRB2 BMP15 TIPARP UBE3A PLEKHA1 ACSBG1 FOXL2 FANCA
Column: supp_gr.175919.114_Table_S25.xlsx-Table_S25-GO_0008585
Caption: Supplemental Material

Genes (86): RPL19 RPS25 RPS16 FAU RPL31 ETF1 RPL6 RPS8 RPL30 RPS15A RPL35 RPL37A RPS17 RPS14 RPS13 RPL37 RPL4 RPS29 GSPT2 RPS11 RPS21 RPS9 RPL27 MTRF1 RPL24 RPL26L1 MRPL58 RPL3L RPS5 RPS7 RPL18 RPL29 RPL8 RPL14 RPS19 RPS12 RPS27 RPS2 RPLP2 RPL38 RPS10 RPL3 RPL21 RPS3 EIF5A RPL17 RIDA RPL36 RPL13 UPF1 RPS6 RPL11 RPS4X RPS27A RPL32 RPL23 RPL39 RPS3A RPL35A RPLP1 RPL41 RPL10 GSPT1 RPL23A RPL12 RPS20 RPL36A RPL28 EIF5A2 RPL27A RPL13A RPS15 RPL22 RPS28 RPL7A RPS4Y1 UBA52 RPL9 RPS23 RPLP0 RPS18 RPL10A RPL7 RPL5 RPL15 RPS24
Column: supp_gr.175919.114_Table_S25.xlsx-Table_S25-GO_0006415
Caption: Supplemental Material

Genes (306): PEX11G ASB4 JAM3 RBBP8NL SNAI3 BLCAP SLC5A10 C1QTNF7 PTGFR CALCR FHL1 OSBPL5 PEG3 C8G CPLX1 HNF1A GATM ACSM2B SSPN RTP5 NNAT ZP1 SLC38A3 KCNK7 CXCL14 GPR62 TTR TIMP2 TOPAZ1 CPN1 GABRA5 L3MBTL1 LRRC4B ARIH2 ATP10A TMEM121 HES5 PDE1A FUT5 CRAMP1 CRYAA KLF14 NPAS1 IQSEC3 DKK3 CIMAP1D KCNK9 RCN3 ITGBL1 SLC22A12 VAX2 SRRM4 CYP26C1 PRELP HOXA13 DDC ZNF517 KRTAP12-4 PCSK4 FGA ANKRD11 CNTN4 RNF128 MYADML2 USP29 PHLDA2 EXOSC6 BPIFB3 TTBK1 COL5A1 CHRNB2 ZIM3 FAM170B SP5 PEG10 DLEU7 ABCG5 VPS37D NPFFR1 DBX1 KNG1 RASGRF1 CFH TFPI2 CDKN1C PANX2 CDX1 SPATC1 IGFBP5 ABCA1 DRD5 SLC22A11 DLC1 TIGD3 DUSP29 MADCAM1 UBE3A CPQ GRB10 SMTNL2 ASB16 GRM4 FSTL1 ISLR SCT MRC2 C7 KRTAP5-10 SLC22A3 ESPNL PON1 F9 NAP1L4 GABRG3 SCGN TP73 FBN2 SPPL2C SLC17A3 NDN EFNA2 SNRPN KRTAP5-3 MAGEL2 FERMT2 OTC NKX6-1 VCAN HLF TGFB3 CTNNA3 SRRM3 CLRN3 TMEM121B MMP2 DLGAP2 KLKB1 RARRES2 HES4 FAM110B KLHL17 ZNF264 LMOD1 ENPP2 PON2 RASL10B KCNQ1 BARX1 RBMXL2 MYH11 GABRB3 FTCD MYLK FRAS1 CAMK2A TMEM198 DIRAS3 AMBP SERPINF1 MIA2 RASGRF2 DCLK1 CPA4 CLEC20A NUTM1 MTHFD2L CILP2 KRTAP5-1 TMT1B SLC39A12 MYL9 DEGS2 RCAN2 GAS2 FILIP1L PRR22 MKRN3 GPC3 FBLN2 CHSY3 RHOJ PIPOX RADIL CSH1 PPP1R9A CYP2W1 FBLN5 COL20A1 AIFM3 SRMS ANKS4B A1CF C1S RTN4RL2 TSHZ3 GREM1 TIMP3 ACOT11 RBP5 CHST13 GPR25 KBTBD11 DCN VWA1 STMN2 SLC67A1 EFEMP2 ADAMTS13 ITGA5 NANOS3 HPR DLX5 UNC5A GPR139 GP1BB MPPED1 SCNN1D TPSG1 PACSIN1 SLC26A1 RXFP3 HAPLN2 DLK1 SLC38A4 SLC22A2 NAP1L5 CTAG2 GJD4 APOC3 PRR7 NRXN2 SGCE VSTM4 ASCL2 PON3 CLDND2 MSRB3 MEST NRTN SBSPON KREMEN2 MT3 COL6A3 COL9A3 CLDN19 COL9A2 NEXN ACTL9 VIL1 LYZL4 MNX1 FGF2 KCNG4 ADH1B SERPIND1 PLAGL1 HTR2A IL17RB PCDH8 BICC1 EFEMP1 COL16A1 ANTXR1 TTLL10 TSGA10IP FOXL2 TRPM5 EPHX2 MXRA5 CDK5R2 METRN CRB3 ZNF524 THY1 TBX10 JCAD IGF2 POM121L12 SULT2A1 GRM1 DIO3 LIM2 LGR5 AVP KRTAP6-3 PLPPR1 ADAMTS7 FGL1 GLT8D2 ADM2 SERPINA6 TNFRSF4 AGXT2 RGS5 CYP4F2 GNAS RBPMS HAO2 C2CD4B NUDT18 NKX6-3 LAMA2 IER5L ASPN UTS2R HES3
Column: supp_gr.175919.114_Table_S13.xlsx-Table_S13-Query_Gene
Caption: Supplemental Material

Genes (296): TFPI2 SSPN GP1BB CYP4F2 ANTXR1 HTR2A CTAG2 CPLX1 MXRA5 SERPIND1 TMEM121B SCGN TBX10 IQSEC3 SCNN1D GPR25 LGR5 CLDN19 GPR62 IGFBP5 CYP26C1 CDK5R2 KCNK7 SP5 KCNK9 EXOSC6 NKX6-3 ATP10A BPIFB3 VCAN PON1 MYH11 C7 GPC3 COL5A1 COL9A3 C1S NANOS3 C8G PCSK4 LIM2 PEX11G DCLK1 SBSPON ACSM2B DLGAP2 ISLR GRB10 CPN1 CYP2W1 SLC22A12 PLAGL1 MEST VIL1 CXCL14 PRR7 CPA4 TIGD3 GRM1 MRC2 RXFP3 ENPP2 HES5 RGN ZNF524 RGS5 KRTAP12-4 HNF1A UBE3A CHSY3 FGA TTBK1 CFH GRM4 OTC GABRG3 PEG10 TPSG1 UTS2R PON3 FERMT2 KRTAP5-3 RBP5 SLC26A1 RCAN2 AIFM3 FUT5 HOXA13 MTHFD2L DUSP29 FILIP1L MYADML2 FGL1 EFNA2 EFEMP1 DLC1 HAPLN2 FBLN2 RASGRF2 KRTAP5-1 RASL10B USP29 ASPN COL6A3 CDX1 HPR F9 TNFRSF4 ZP1 GJD4 TIMP2 FBN2 ADH1B ASB16 DLX5 ADM2 COL16A1 JAM3 LAMA2 TSGA10IP C1QTNF7 SPATC1 IER5L ADAMTS7 CIMAP1D PRR22 MPPED1 NRTN SNRPN NRXN2 PRELP GREM1 CAMK2A TTLL10 CHRNB2 C2CD4B RBBP8NL COL3A1 GAS2 RNF128 STMN2 GLT8D2 ANKS4B PACSIN1 UNC5A NPFFR1 HES3 GFRA4 KCNG4 ITGA5 TMEM198 AMBP VPS37D ANKRD11 PCDH8 NUTM1 KLF14 GABRA5 CDKN1C BARX1 HLF ITGBL1 FSTL1 KRTAP6-3 KCNQ1 CASD1 NAP1L5 TSHZ3 VSTM4 SLC22A3 RBMXL2 DKK3 GPR139 MKRN3 KLKB1 FTCD HES4 TGFB3 TMT1B PLPPR1 MT3 LMOD1 CLDND2 SLC17A3 SRMS FAM170B TP73 PANX2 SMTNL2 RCN3 AVP RADIL TMEM121 FOXL2 SRRM4 NKX6-1 HAO2 DCN IL17RB SERPINA6 PEG3 CALCR SCT MMP2 FBLN5 THY1 NEXN CRB3 TRPM5 RARRES2 COL20A1 MIA2 KBTBD11 TIMP3 SLC39A12 ESPNL SERPINF1 SLC5A10 RHOJ DRD5 SLC38A3 RBPMS AGXT2 EFEMP2 VAX2 PPP1R9A CILP2 SLC38A4 CSH1 NDN APOC3 CTNNA3 VWA1 MYLK SLC67A1 CLEC20A OSBPL5 SLC22A11 MYL9 METRN MNX1 CLRN3 DIRAS3 ABCG5 DLEU7 POM121L12 JCAD PDE1A NUDT18 ARIH2 ASCL2 MADCAM1 DBX1 TTR ABCA1 RTP5 GABRB3 CRAMP1 KREMEN2 CNTN4 LRRC4B FHL1 SPPL2C EPHX2 LYZL4 KRTAP5-10 MSRB3 SNAI3 DEGS2 ADAMTS13 SULT2A1 PTGFR SRRM3 KLHL17 BICC1 FGF2 FAM110B SGCE CHST13 KNG1 CPQ FRAS1 COL9A2 CRYAA DLK1 ACTL9 ZNF517 PHLDA2 A1CF TOPAZ1 DDC RTN4RL2 NPAS1 PIPOX ACOT11 SLC22A2
Column: supp_gr.175919.114_Table_S13.xlsx-Table_S13-Coexpressed_Gene
Caption: Supplemental Material

Paper: PMC4352888 (part 2 of 2)
